Paper: PMC6643223
Source: Rummagene, which extracts columns of genes from supplementary tables. Genes are given as human symbols even where the study used another organism, and not in the table's order.

Column: ijbsv15p1696.nxml--Gene_Symbol
Caption: TLX**3**  The expression of downstream genes of IL-6/STAT3 signaling detected by gene expression microarray assayMAP2K6CXCL8IL1ATNFAIP6FGFR1MAPK9MAPK13JUNNFKB1AKT3IL1BCD14MAP4K4
Genes (13): AKT3, CD14, CXCL8, FGFR1, IL1A, IL1B, JUN, MAP2K6, MAP4K4, MAPK13, MAPK9, NFKB1, TNFAIP6
